Paper: PMC13813663
Source: Rummagene, which extracts columns of genes from supplementary tables. Genes are given as human symbols even where the study used another organism, and not in the table's order.

Column: 12987_2026_871_MOESM2_ESM.xlsx-Table_S1_CSFe_HH23-GN_value
Genes (624): PODXL, RPL36, ADH4, MARCKSL1, RACGAP1, LAMA1, RPS23, HSPA5, RANBP1, HEPH, NELL1, KPNB1, CFI, CFL2, PSMA4, TTC28, C7, H2AX, PCDH8, RAB41, EMILIN3, GPC4, DNAAF4, PROM1, NAP1L1, ENPP6, MAPRE1, PLOD2, C8G, HP1BP3, UBE2I, RPL7A, COL4A1, LY86, MYL6, MAN1B1, PSME3, MINPP1, PPIB, PDCD5, AFP, SET, SMPDL3A, COL2A1, NRP2, OLFML2A, VTN, SEMA3A, DSC1, GPLD1, HSPA9, OGN, HYAL1, CNTLN, HSPE1, RPL10A, CHST3, ANGPTL3, PSMB1, MFAP5, DDX39B, RPL9, RPL23, HSPA8, SPINK2, HSP90AB1, LMNA, CTBS, RBBP4, PTPRF, MARCKS, C1QTNF3, COLEC10, ALB, SH3BGRL, CNDP2, RPL6, HNRNPDL, ADAM9, MAN1C1, HCFC2, CAND1, PROS1, KERA, CDH6, PABPC1, APOA1, COL3A1, CDH13, RPL35A, RPL12, PSMA1, CAPRIN1, FRAS1, COL5A1, CYTL1, YWHAB, RPL3, SPARC, FABP7, PPIC, PLOD1, RPL17, KRT13, HNRNPU, HSP90AA1, RPS2, FBLN1, CFD, UBE2D2, NID2, ATP6AP2, PRDX4, RPL15, CDK1, BTBD17, RPL8, GALNT7, TTR, SERPIND1, PDIA6, GSN, CCT2, F5, EPHA4, RAB1B, RPL32, LAMB1, PSMA5, ACTN1, ERO1B, FBN3, IL33R, ACTBL2, RPS15A, IGFBP2, TSN, VNN1, STRAP, MFGE8, RPL11, NUDT16L1, APOF, SCG3, RPL24, GNB1, XXYLT1, SLC38A10, FUBP1, ERP44, RPL37A, IDH2, HNRNPH3, RARRES2, ARHGAP24, TPT1, CEP85L, ST6GALNAC1, LDHA, DCBLD1, RPL13, EXT2, FGB, PTPRG, EEF1A1, PTPRS, PFN2, CDH7, PLTP, AMY2A, PSMC3, MELTF, P4HB, ACTG1, FBLN5, CDH1, HNRNPA3, LAMC1, B2M, METRN, DDX5, EIF2S1, ASTL, PPL, NEO1, PTX3, COL14A1, MICAL3, IL6ST, FBN2, LBP, SDK2, BTD, POMGNT1, DRC4, GGA2, NPM1, KRT6A, PSMC1, CDH20, NONO, FUS, SGSM1, TUBB3, KRT7, RBMXL3, CPN2, TMSB4X, THBS4, SEMA3C, C1QBP, EEF2, MYH10, SOD3, PTGDS, TTI1, QPCT, RPS7, UBE2N, PTPRK, CACHD1, RICTOR, FN1, FAM3C, PPID, DBN1, CPE, TIMP2, RPL21, LMAN2, HNRNPR, ALDOC, RPS8, BUB3, AKR1B1, LGMN, APOB, DCBLD2, PGAM1, HAPLN1, NPC2, SNRPD3, NASP, SNRPB, YWHAH, LMAN1L, FKBP4, AKAP12, PAFAH1B2, LDHB, PGLYRP2, PEBP1, CRABP1, RELN, RPL35, MST1, CD99, TBC1D30, VWF, MGAT2, RPL14, LY6E, MCAM, CCT7, GPM6B, ACAA2, MRC2, CASP3, ELAVL1, KARS1, CDH2, RPS4X, CDON, PKLR, TCP1, GGH, ARF6, ARF4, APOA4, PRTG, TUBA3E, ARHGEF11, SOX5, CAPZB, CTSB, CS, HEXB, ARPC4, C3, KIF23, TFRC, GDI1, ACTA1, COL6A1, FKBP3, PDGFA, DSG2, HSPA4, ARF1, SORCS1, AGT, SORT1, ACAT2, PHLPP1, RPS25, GALNT2, RPL7, HMCN1, RDX, HAPLN3, TJP3, YLPM1, FBLN2, OLFM3, OLFM1, MBD4, HNRNPK, DSTN, IGFBP7, PSMA3, CCT8, CHGA, NUCLEOLIN, PROC, POGLUT2, IDH1, SERPINC1, TRAF2, PRDX1, PLXDC2, ASAH1, FGA, MMP2, CSDE1, NRP1, AKAP9, CUBN, ANPEP, SLC25A5, ZP3, CTSZ, KRT75, HSPA4L, FREM3, RACK1, ADAM12, YWHAZ, ADGRG1, TXNDC5, PLG, ENAH, RPS3, NPPA, VASN, KRT19, SPINK5, AGRN, CCT5, CALR, ADAM10, ENTPD6, TRIL, GAPDH, SDF4, EIF5A2, RPS10, PPIA, THBS1, PCYOX1L, YWHAQ, APOC3, PSAP, ETFA, TPM3, BST1, DDX3X, CTSD, CDH11, TARDBP, PCDHGA2, NACA, NSD3, EIF2S3, SERBP1, MASP1, API5, GPX3, RPS13, HMGN2, NEDD8, ROBO1, ANKRD26, PXDN, TALDO1, EIF5A, HSPD1, RPS19, METRNL, TGFBI, ALS2CL, PAICS, MAN1A1, COL1A2, HSPG2, ITIH2, ATP5F1B, ST8SIA4, HNRNPH2, RPS12, RPS28, RNASET2, QSOX1, COL4A2, YWHAE, MUC5B, HNRNPAB, ACTB, KRT5, SSB, CNBP, CD248, HNRNPA2B1, F2, GLB1, CHKA, NRBF2, EIF4A2, GOLGA4, SERPINA10, VCP, ATP5F1D, H2AZ1, SDCBP, IFI30, RANBP6, MAN2B2, RPS17, CADM1, IGF2BP3, COL6A3, OTUB1, TMEM132A, CTSV, HSPA13, NPNT, LFNG, AHCY, SCUBE1, TRIM37, HYI, GLRX3, YBX1, APP, PDIA3, GDF11, RPL19, ADAMTS2, EIF4H, CPN1, RPL5, RPS6, HSP90B1, SUMO2, ITM2B, VCAN, COLEC12, PARK7, AMY1A, STIP1, GPI, LYZ, TKTL1, LTBP1, PCNA, RAB2B, IGDCC3, RNH1, ELN, MIA2, ENO1, LAMA5, PLS3, FREM2, FGG, RUVBL1, RPLP0, TF, HBE1, CPAMD8, CNTN2, CANT1, DDHD2, ROCK1, DHX15, FASN, NUDT9, BPIFB2, C4A, RPS3A, NHLRC3, LCAT, GOT2, ACLY, MAN2A1, KRT8, SERPINF1, RPS27, ITM2A, CAPZA1, GC, RPS16, SYNCRIP, IGF2BP1, HEXA, TWSG1, SFPQ, CNMD, DBI, IL1RAP, CRISPLD1, RPSA, AMBP, KNG1, ICOSLG, RRM1, PGK2, MASP2, STMN1, ST8SIA2, DST, MDH1, CLIC4, PROZ, TXN, VIM, EXT1, PA2G4, NECTIN1, ARSA, COL5A2, EFNA5, RPS20, BASP1, LUM, ARHGDIA, CRB2, RGMA, HNRNPA1, PTK7, CCT6A, MDH2, RPS21, VWCE, RPL18A, CLC, SERPINF2, CSNK2A1, TTLL7, BCHE, MACF1, NRCAM, NOTCH1, DAG1, ANP32A, RPS27A, SERPINI1, GALNT6, PTPRZ1, PDCD6IP, G3BP1, F12, COL12A1, EIF4A3, TUBA4B, LRRN4, TIE1, CDH5, CP, TPI1, CA9, CKB, PPA1, CDH15, EFEMP1, SARNP, BOC, SRSF1, ENPP2, FETUB, APOH, TNC, AXL, TGFBR3, SPP1, RIF1, DKK3, SNED1, HEG1, NID1, FREM1, RBP4, PPP2CA, HNRNPM, SOD1, EEF1B2, RPL31, GUCA2B, FSTL1, SPINT1, PTMA, RBM3, FSCN1, XPNPEP2, CCT3, TMSB15B, OLFML3, C6orf58, THBS2, CTSH, COL1A1, GOLM1, IGFBP4, RPL23A, DRC10

Column: 12987_2026_871_MOESM3_ESM.xlsx-Table_S2_CoIP_SCOsp-GN_value
Genes (61): PROS1, FAM184A, ENO1, GC, ACTB, TUBA1A, TTR, IFT172, LYZ, FSTL1, TF, TUBB2A, RBP4, CLEC3B, APOA4, FBLN1, SERPIND1, FGB, APOA1, HBE1, HSPG2, KRT19, KRT6A, PLG, DSP, APOC3, CDC73, GPX3, ITM2A, CST3, KRT8, LUM, MELTF, EEF1A1, RICTOR, FGA, SOD3, DAG1, ITIH2, KRT13, SLK, FN1, PTGDS, NPC2, GAPDH, AFP, ALB, F2, COL5A1, KRT5, RBM3, THBS1, JUP, KRT17, KRT7, DST, TFRC, VTN, APOB, ACTA1, FGG
